Paper: PMC3238994
Source: Rummagene, which extracts columns of genes from supplementary tables. Genes are given as human symbols even where the study used another organism, and not in the table's order.

Column: e-67-o3349.pdf-1-Unnamed_0
Genes (11): BBS9, C12orf57, C2, C3, C4A, C5, C6, C7, C9, PLAC8, SUPT20H
